Source: Rummagene, which extracts columns of genes from supplementary tables. Genes are given as human symbols even where the study used another organism, and not in the table's order.

Genes (2458): A2M, AAAS, AASS, AATF, ABCA1, ABCB1, ABCB6, ABCB7, ABCC1, ABCE1, ABCF2, ABCG1, ABCG2, ABHD8, ABL1, ABRAXAS1, ABTB3, ACACA, ACACB, ACAD8, ACADM, ACAT1, ACAT2, ACLY, ACOT1, ACOT9, ACOX1, ACSF2, ACSL6, ACSS1, ACTL6A, ACTN1, ACTR3B, ACVR2B, ADAM12, ADAM19, ADAM28, ADAMTS1, ADARB1, ADAT2, ADCY2, ADCY6, ADCY9, ADGRA3, ADGRG6, ADH5, ADISSP, ADM, ADNP2, ADRB2, ADSL, AFF4, AFG2A, AGPAT5, AHCY, AHRR, AK1, AK2, AKAP12, AKR1A1, AKR1B1, AKR1C3, AKT3, AKTIP, ALCAM, ALDH18A1, ALDH1A1, ALDH1B1, ALDH7A1, ALDOA, ALDOC, ALG10B, ALG5, ALKBH7, AMD1, AMOT, AMOTL2, AMPD3, ANAPC1, ANAPC10, ANAPC2, ANAPC4, ANAPC7, ANGPT1, ANK3, ANKRD28, ANKRD49, ANKRD6, ANKS6, ANLN, ANP32B, ANP32E, ANTXR2, ANXA3, AOC3, AP2B1, AP3S1, AP3S2, APAF1, APEH, APEX1, API5, APOC1, APOE, APOO, APP, APRT, AREG, ARF4, ARHGAP22, ARHGAP4, ARHGAP6, ARHGEF10, ARHGEF16, ARHGEF5, ARHGEF9, ARID3B, ARL1, ARL3, ARL6, ARMC1, ARMC10, ARMCX1, ARMCX2, ARMCX4, ARPC1B, ASAH2, ASF1B, ASH1L, ASH2L, ASPH, ASPM, ASS1, ASXL1, ATF1, ATF3, ATM, ATP1B3, ATP2A2, ATP2C1, ATP6V0A2, ATP6V1C1, ATP7B, ATP8B4, ATP9A, ATXN10, AURKA, AURKAIP1, AURKB, AURKC, AZIN1, B2M, B3GNT2, B4GALT6, BAALC, BAG3, BAK1, BANF1, BARD1, BARX2, BASP1, BAX, BCAP29, BCAT1, BCKDHA, BCKDHB, BCKDK, BCL11A, BCL7C, BCOR, BDH1, BDNF, BEND4, BEX1, BEX2, BEX4, BIK, BIRC5, BIRC6, BIVM, BKGD, BLM, BLMH, BLZF1, BMP4, BMP7, BMPR1A, BNIP3, BPNT1, BPNT2, BRCA1, BRCA2, BSPRY, BST2, BTBD3, BTC, BTF3, BTF3L4, BTG2, BTG3, BUB1, BUB1B, BUB3, BYSL, BZW1, BZW2, C17orf75, C1GALT1, C1QBP, C1QTNF4, C1R, C2orf69, CAB39, CACHD1, CACNA2D2, CACNB2, CACYBP, CAD, CALB1, CALD1, CALN1, CALR, CALU, CAMK2B, CAND2, CAPG, CAPN2, CAPRIN1, CAPRIN2, CAPZA2, CARHSP1, CARM1, CARS1, CASP3, CASP4, CASP8AP2, CAV1, CBFB, CBR1, CBR3, CBS, CBX1, CBX2, CBX3, CBX4, CBX5, CCAR1, CCDC171, CCDC6, CCDC86, CCL27, CCL3, CCL5, CCN1, CCNA2, CCNB1, CCNB1IP1, CCNB2, CCNC, CCND1, CCND2, CCNE1, CCNF, CCNG1, CCNJ, CCS, CCT3, CCT4, CCT5, CCT6A, CCT8, CD109, CD200, CD24, CD244, CD27, CD276, CD2AP, CD34, CD40, CD79B, CD8A, CD9, CDC123, CDC16, CDC20, CDC23, CDC25A, CDC25B, CDC25C, CDC34, CDC37, CDC40, CDC6, CDC7, CDCA3, CDCA5, CDCA7, CDCA7L, CDCA8, CDH1, CDH2, CDH3, CDH4, CDK2, CDK2AP1, CDK4, CDK5, CDK6, CDK7, CDK8, CDKN1A, CDKN1C, CDKN2B, CDKN2C, CDKN3, CDR2, CDT1, CDV3, CEBPB, CEBPD, CEBPZ, CELSR3, CENPA, CENPE, CENPF, CENPH, CENPK, CENPN, CEP170, CETN3, CFDP1, CFH, CFL1, CGN, CGRRF1, CHAF1A, CHAF1B, CHCHD1, CHCHD2, CHD1, CHD6, CHEK1, CHEK2, CHERP, CHORDC1, CHRDL1, CHRNB1, CHST13, CIAO2A, CILK1, CISH, CIT, CITED2, CKAP2, CKB, CKS1B, CKS2, CLEC7A, CLIC1, CLIC3, CLIC4, CLIP2, CLK1, CLNS1A, CLPP, CLSPN, CMAS, CMTM8, CNBP, CNIH4, CNKSR1, CNKSR3, CNN2, CNN3, CNOT12, CNOT7, CNTN1, CNTNAP2, COL18A1, COL1A1, COL24A1, COL5A1, COL6A1, COL9A3, COMMD5, COMT, COPB1, COPS2, COPS3, COPS5, COPZ1, COQ3, COQ7, COX15, COX5B, COX6B1, COX7A2, COX7A2L, COX7B, COX7C, COXFA4, CPA3, CPSF1, CPSF3, CPSF4, CPT1A, CPXM1, CR2, CRABP1, CRB3, CREBZF, CRHBP, CRIM1, CRIP1, CRISPLD1, CRLF1, CRNKL1, CRTAP, CRY1, CS, CSE1L, CSF2, CSF2RA, CSNK2A1, CSRP2, CSTF2, CSTF3, CTBP2, CTCF, CTHRC1, CTNNA1, CTNNBIP1, CTSC, CTSF, CTSZ, CTTN, CUL2, CUL3, CXCL12, CXCL14, CXCL2, CXCL6, CXXC5, CYB5B, CYC1, CYCS, CYFIP1, CYLD, CYP1B1, CYP26A1, CYP2S1, CYP7B1, CYTL1, CYYR1, DAB2, DAB2IP, DACH1, DAP3, DAPK1, DAPK2, DAPP1, DARS1, DARS2, DAZAP1, DBF4, DBI, DBNDD1, DBNDD2, DBP, DBT, DCK, DCP2, DCUN1D1, DCUN1D5, DDAH1, DDIT3, DDIT4, DDOST, DDR1, DDX11, DDX18, DDX19B, DDX20, DDX21, DDX25, DDX28, DDX5, DDX56, DEK, DENND11, DENR, DEPTOR, DGKA, DGKG, DHCR7, DHFR, DHRS13, DHX16, DHX29, DHX33, DHX9, DICER1, DIP2C, DKC1, DLAT, DLC1, DLG3, DLK1, DMD, DMKN, DNAI4, DNAJA1, DNAJA2, DNAJB4, DNAJB6, DNAJB9, DNAJC9, DNM1L, DNMT1, DNMT3A, DNMT3B, DNTT, DNTTIP2, DOCK7, DOHH, DPEP3, DPH5, DPP3, DPPA2, DPPA4, DPY19L2, DPY19L3, DPY19L4, DPYSL2, DPYSL3, DR1, DRAM1, DRG1, DSG2, DST, DTD1, DTL, DTX2, DTYMK, DUS1L, DUSP1, DUSP16, DUSP2, DUSP4, DUSP5, DUSP6, DUSP8, DUSP9, DUT, DYNC1H1, DYNLL2, DYRK3, E2F1, E2F2, E2F3, E2F4, E2F5, EBI3, EBNA1BP2, EBP, EBPL, ECH1, ECHS1, ECPAS, ECT2, EED, EEF1D, EEF1E1, EEF2, EFNB2, EFTUD2, EGR2, EHMT2, EIF1, EIF1AY, EIF1B, EIF2A, EIF2AK1, EIF2AK3, EIF2B1, EIF2B5, EIF2S1, EIF2S2, EIF2S3, EIF3D, EIF3M, EIF4A1, EIF4A3, EIF4B, EIF4E, EIF4E2, EIF4EBP1, EIF4H, EIF5, EIF5A, EIF5B, ELAVL1, ELF3, ELK3, ELL2, ELOVL5, ELOVL6, ELP3, EMB, EMG1, EML4, EMP1, ENAH, ENG, ENO1, ENO2, ENOPH1, ENSA, ENTPD1, EOGT, EPC1, EPHA1, EPHB4, EPHX1, EPRS1, EPS8, ERBB2, ERBB3, ERCC3, ERCC6L, ERG, ERH, ERLIN2, ERMP1, ERP29, ERRFI1, ETFA, ETHE1, ETNK1, ETS2, ETV1, ETV4, ETV5, ETV6, EVL, EXO1, EXOSC1, EXOSC3, EXOSC4, EXOSC5, EXOSC7, EXOSC8, EXOSC9, EXT1, EXTL3, EZH2, F2R, F2RL1, F2RL3, F3, FABP5, FADD, FADS1, FADS2, FAIM, FAM117A, FAM169A, FAM171B, FAM216A, FAM3C, FANCL, FANCM, FARSA, FARSB, FASN, FASTKD5, FAU, FBL, FBLN2, FDPS, FDXR, FECH, FEN1, FGD1, FGD5, FGF13, FGF17, FGF2, FGFR1, FGFR2, FGFR4, FH, FHL1, FIGNL1, FJX1, FKBP10, FKBP3, FKBP4, FKBP5, FKBP7, FKBP9, FLAD1, FLNB, FLOT1, FLT3, FLVCR1, FN1, FNBP1, FNBP1L, FNTB, FOS, FOSB, FOXA3, FOXC1, FOXM1, FOXO1, FOXP1, FRAT2, FRMD4B, FRMD6, FSCN1, FSD1, FSTL1, FTSJ1, FUBP1, FUS, FYN, FYRD1, FZD2, FZD5, FZD7, FZD8, G3BP1, G3BP2, GAB1, GABARAPL1, GABBR1, GABRB3, GADD45A, GADD45G, GALK1, GALNT12, GALNT7, GANAB, GART, GAS2, GATA2, GATA3, GATAD2A, GATM, GBE1, GBP2, GCAT, GCH1, GCHFR, GCLM, GCNT2, GCSH, GDF3, GEM, GEMIN4, GEMIN6, GEMIN7, GET3, GFPT1, GGA2, GINS2, GINS4, GKAP1, GLA, GLB1, GLDC, GLI1, GLIS2, GLO1, GLUL, GMNN, GMPR2, GNA15, GNAI1, GNAI3, GNAQ, GNB5, GNG12, GNGT2, GNL1, GNL2, GNL3, GNPDA1, GNPNAT1, GOLIM4, GOT2, GPI, GPM6B, GPR160, GPR176, GPR19, GPR65, GPT2, GPX7, GRAMD1A, GREM1, GRHPR, GRIA3, GRIK1, GRSF1, GRTP1, GSPT1, GSPT2, GSR, GSTA4, GSTK1, GSTO1, GSTP1, GTF2E1, GTF2E2, GTF2H2, GTF3C2, GTPBP3, GTPBP4, GTSE1, GUCY1A1, GYG2, H1-0, H1-10, H1-5, H2AC7, H2AX, H2AZ1, H3C7, H4C11, HACD1, HADH, HADHB, HARS1, HAS2, HAT1, HBEGF, HBS1L, HCK, HDAC1, HDAC11, HDAC2, HDGFL3, HELB, HELLS, HERC5, HES1, HEY2, HHEX, HIBCH, HIC2, HINT1, HIP1, HK1, HLF, HLTF, HMG20A, HMG20B, HMGA1, HMGA2, HMGB1, HMGB2, HMGB3, HMGCR, HMGCS1, HMGN1, HMGN4, HMMR, HNRNPA1, HNRNPC, HOMER2, HOOK2, HOPX, HOXA10, HOXA2, HOXA3, HOXA5, HOXA9, HOXB2, HOXB3, HPGD, HPGDS, HPS3, HSBP1, HSD11B2, HSD17B10, HSD17B12, HSD17B4, HSH2D, HSP90AB1, HSPA14, HSPA1A, HSPA1B, HSPA2, HSPA4, HSPA9, HSPB1, HSPD1, HSPE1, HTR1F, HUS1, IARS1, IARS2, ICAM1, ICMT, ID1, ID2, ID3, IDH1, IDH3G, IDI1, IER2, IER3, IFI30, IFI44, IFIH1, IFIT1, IFITM1, IFITM3, IFNGR1, IFRD2, IGF2BP1, IGF2R, IGFBP2, IGFBP7, IGLL1, IGSF10, IGSF3, IL10RB, IL15, IL18, IL18R1, IL1B, IL1R1, IL2RA, ILF2, ILF3, IMP3, IMP4, IMPA2, IMPACT, IMPDH2, INCENP, INPP4B, INPPL1, INSIG1, INTS5, INTS8, INVS, IPO11, IPO7, IPO9, IQGAP2, IREB2, IRF6, IRF7, ISG15, ISYNA1, ITGA3, ITGA6, ITGA9, ITGAE, ITGB5, ITM2A, ITM2C, ITPRIPL2, ITSN1, ITSN2, IVNS1ABP, JADE3, JAGN1, JAK1, JARID2, JUN, JUNB, JUP, KAT6A, KATNB1, KAZALD1, KBTBD8, KCNAB3, KCNMA1, KCTD15, KCTD20, KCTD3, KDELR3, KDM2A, KDM5B, KEAP1, KGD4, KHDRBS1, KHDRBS3, KIF11, KIF14, KIF18A, KIF20A, KIF22, KIF23, KIF2A, KIF2C, KIF4A, KIF5C, KIFC1, KIN, KIT, KLF10, KLF12, KLF2, KLF4, KLF6, KLF9, KLRG1, KMT2A, KNTC1, KPNA1, KPNA2, KPNA3, KPNA6, KPNB1, KRABD3, KRAS, KRR1, KRT18, KRT8, KRTCAP3, KSR1, KTN1, L1CAM, L1TD1, LAGE3, LAMA2, LAMA5, LAMC1, LAP3, LAPTM4A, LAPTM4B, LARP4, LARS1, LATS2, LBH, LBR, LCK, LCMT1, LDHA, LDHB, LDLR, LEFTY1, LEFTY2, LGALS1, LGALS3BP, LGR5, LIG1, LIG3, LILRB3, LIMA1, LIMCH1, LIMD1, LITAF, LMAN1, LMNB1, LMNB2, LMO2, LONP1, LONP2, LOXL2, LPIN1, LPP, LRCH2, LRIG1, LRP2, LRP4, LRP6, LRP8, LRPPRC, LRRC58, LRRC59, LRRC8A, LRRFIP1, LRRN1, LSM10, LSM14B, LSM2, LSM3, LSM4, LSM5, LSM6, LSM7, LSM8, LSP1, LSS, LST1, LTA4H, LTB, LTBP1, LTBP3, LTV1, LY75, LY9, LYAR, LYPLA1, LYPLA2, LYRM4, M6PR, MACF1, MAD2L1, MAFK, MAGED1, MAGED2, MAGEH1, MAGI2, MAGOH, MAOA, MAP2K1, MAP4K3, MAP4K4, MAP7, MAP9, MAPK1, MAPK13, MAPK14, MAPK6, MAPK7, MAPKAPK2, MAPRE1, MARCKS, MARCKSL1, MAST4, MASTL, MATN2, MAZ, MBLAC2, MCM10, MCM2, MCM3, MCM4, MCM5, MCM6, MCM7, MCOLN2, MCTP1, MCTS1, MDFIC, MDH1, MDH2, ME2, ME3, MECOM, MED23, MEF2A, MEGF6, MEIS1, MELK, MEST, METTL5, METTL9, MFAP2, MFGE8, MFN1, MFNG, MFSD1, MGST1, MICU3, MID1IP1, MITF, MIX23, MKI67, MKRN3, MLF2, MLLT1, MLLT3, MMP15, MMP17, MMP28, MNAT1, MND1, MNS1, MON1B, MORF4L2, MPDZ, MPHOSPH10, MPL, MPZL1, MREG, MRPL11, MRPL12, MRPL13, MRPL14, MRPL15, MRPL16, MRPL17, MRPL18, MRPL2, MRPL20, MRPL22, MRPL23, MRPL27, MRPL3, MRPL34, MRPL36, MRPL37, MRPL39, MRPL4, MRPL40, MRPL45, MRPL50, MRPL51, MRPL52, MRPL54, MRPS10, MRPS12, MRPS14, MRPS15, MRPS16, MRPS17, MRPS18B, MRPS18C, MRPS2, MRPS21, MRPS22, MRPS23, MRPS24, MRPS25, MRPS26, MRPS27, MRPS28, MRPS30, MRPS34, MRPS35, MRPS6, MRPS7, MRPS9, MRTO4, MSH2, MSH5, MSI2, MSMO1, MSN, MSRB3, MT1F, MT1X, MTA2, MTCH2, MTF2, MTHFD1, MTHFD1L, MTHFD2, MTIF2, MTX2, MUC4, MUTYH, MVD, MVP, MYADM, MYB, MYBL2, MYC, MYCN, MYCT1, MYEF2, MYH10, MYH3, MYL9, MYLK, MYO10, MYO18A, MYO1B, MYO5C, MYOC, MZB1, N4BP2, NAB2, NANOG, NANS, NAP1L1, NAP1L2, NAP1L3, NARS1, NASP, NAV1, NBEA, NBEAL2, NBN, NBPF15, NCAM1, NCAM2, NCAPD2, NCAPG, NCAPG2, NCAPH, NCBP2, NCKAP1, NCR1, NCSTN, NDC80, NDE1, NDN, NDRG2, NDUFA11, NDUFA13, NDUFA2, NDUFA3, NDUFA7, NDUFA9, NDUFAB1, NDUFAF1, NDUFB1, NDUFB10, NDUFB11, NDUFB2, NDUFB6, NDUFB7, NDUFB8, NDUFC1, NDUFS1, NDUFS2, NDUFS4, NDUFS8, NDUFV1, NDUFV2, NEDD4, NEDD9, NEGR1, NEIL3, NEK2, NEK3, NEK4, NEK6, NES, NET1, NFE2L3, NFIB, NFIX, NFKBIA, NFKBIZ, NFYB, NGDN, NHSL3, NID1, NIF3L1, NIP7, NIPSNAP1, NIT2, NKAIN2, NKX2-3, NKX3-1, NLE1, NLN, NLRP2, NMB, NMD3, NME1, NME2, NME4, NMT2, NNT, NOL11, NOLC1, NONO, NOPCHAP1, NOTCH1, NOTCH3, NPEPL1, NPL, NPM1, NPM3, NPR3, NPTXR, NQO1, NQO2, NR2F6, NR3C1, NR4A1, NR4A2, NR5A1, NR5A2, NRAS, NREP, NRIP1, NSDHL, NSUN2, NT5DC2, NT5M, NTHL1, NTS, NUCKS1, NUCLEOLIN, NUDCD2, NUDT1, NUDT15, NUDT21, NUDT4, NUFIP1, NUP107, NUP155, NUP188, NUP210, NUP35, NUP54, NUP62, NUP93, NUPR1, NUS1, NUSAP1, NUTF2, NXF1, NXN, NXT1, OBSL1, OCIAD2, ODC1, OGDH, OGT, OLFM1, OPA1, OSBPL1A, OSER1, OTUB1, OXA1L, P2RX4, P2RY14, P4HB, PA2G4, PABPC1, PABPC4, PABPN1, PACSIN1, PADI4, PAICS, PAIP1, PAIP2B, PAK1, PALM2AKAP2, PAM, PAPSS2, PARD6G, PARG, PARP1, PARP2, PAWR, PBX1, PBX3, PBXIP1, PCBP1, PCK2, PCLO, PCNA, PCNX1, PDAP1, PDCD2, PDE1A, PDE2A, PDE8A, PDE9A, PDGFA, PDGFC, PDHA1, PDHB, PDIA3, PDIA4, PDIA5, PDIA6, PDK1, PDLIM2, PDLIM3, PDRG1, PDZD2, PECR, PEG3, PELI1, PER1, PES1, PEX11A, PEX13, PFDN2, PFKL, PFN1, PFN2, PGAM1, PGBD1, PGD, PGLYRP2, PHACTR1, PHB1, PHB2, PHC1, PHF13, PHF20, PHF5A, PHLDA1, PHLDA2, PHLDA3, PHLDB2, PHPT1, PHTF2, PIGA, PIH1D1, PIK3CB, PIM1, PIM2, PIN1, PIN4, PIPOX, PIR, PKD2, PKIA, PKIB, PLA2G12A, PLA2G4A, PLA2G6, PLAGL1, PLCB1, PLCB4, PLCXD1, PLD2, PLEK, PLEKHA5, PLK1, PLK2, PLK4, PLS3, PLSCR4, PLXDC2, PLXNA2, PLXNB2, PM20D2, PMAIP1, PMF1, PMM1, PMP22, PMPCA, PMS1, PMS2, PNISR, PNN, PNO1, PNP, PNPT1, PNRC1, PNRC2, PODXL, POGZ, POLA1, POLD1, POLD2, POLD3, POLDIP2, POLE2, POLG2, POLQ, POLR1E, POLR2D, POLR2E, POLR2F, POLR2G, POLR2H, POLR2I, POLR2K, POLR3A, POLR3E, POLR3G, POLR3H, POLR3K, POLRMT, POMP, PON2, POP5, POP7, POU5F1, PPA1, PPA2, PPAN, PPAT, PPFIBP2, PPIC, PPIE, PPIF, PPIG, PPIH, PPM1G, PPM1H, PPP1CA, PPP1CC, PPP1R13B, PPP1R14B, PPP1R16B, PPP1R8, PPP1R9A, PPP2CB, PPP2R1A, PPP2R1B, PPP4C, PPRC1, PPT2, PQBP1, PRC1, PRDM11, PRDM16, PRDM5, PRDX1, PRDX2, PRDX3, PRDX4, PRDX5, PREX2, PRICKLE1, PRIM1, PRIM2, PRKACB, PRKAR2B, PRKCH, PRKCI, PRKCQ, PRKDC, PRMT1, PRMT2, PRMT3, PRMT5, PROCR, PROM1, PROS1, PRPF3, PRPF31, PRPF38A, PRPF40A, PRPF6, PRPS1, PRPS2, PRPSAP1, PRSS23, PSAT1, PSIP1, PSMA1, PSMA2, PSMA3, PSMA4, PSMA5, PSMA6, PSMA7, PSMB2, PSMB3, PSMB5, PSMB6, PSMB7, PSMB8, PSMC1, PSMC2, PSMC3, PSMC3IP, PSMC5, PSMC6, PSMD1, PSMD11, PSMD12, PSMD13, PSMD14, PSMD2, PSMD3, PSMD6, PSMD7, PSMD8, PSME3, PSME4, PSMG1, PSRC1, PSTK, PTBP1, PTBP2, PTCD3, PTCH2, PTER, PTGER3, PTGER4, PTGES3, PTGS2, PTK2, PTK7, PTMA, PTMS, PTOV1, PTPN12, PTPRCAP, PTPRF, PTPRK, PTPRU, PTRH2, PTTG1, PTTG1IP, PUM1, PURA, PUS1, PUS7, PWP1, PXDN, PYCARD, PYCR2, PYGM, QSER1, QTRT1, RAB11FIP5, RAB20, RAB27A, RAB34, RAB38, RAB3A, RAB3B, RAB5A, RABEP1, RACGAP1, RAD1, RAD18, RAD23B, RAD51, RAD54B, RAD54L, RAI1, RAI14, RALA, RALY, RAN, RANBP1, RANGAP1, RARS1, RARS2, RASD1, RASGEF1A, RASL10A, RASL11B, RAVER2, RBL1, RBM10, RBM14, RBM28, RBM3, RBM38, RBM39, RBM7, RBM8A, RBMX, RBPJ, RBPMS, RBPMS2, RC3H2, RCAN1, RCBTB1, RCC1, RCC2, RCE1, RCL1, RCN1, RCN2, RCSD1, RDX, RECQL4, REEP3, REL, RELB, REPIN1, REST, REXO2, RFC1, RFC2, RFC3, RFC4, RFC5, RGCC, RGS18, RGS2, RGS5, RHOB, RHOBTB1, RHOQ, RHOU, RIF1, RIMKLB, RLIM, RMI1, RNASEH2A, RNASEH2B, RNASEH2C, RNF113A, RNF125, RNF138, RNF2, RNF26, RNF5, RNF7, RNF8, RNMT, RNPS1, ROBO1, RORA, RPA1, RPA2, RPA3, RPE, RPL10A, RPL10L, RPL11, RPL13, RPL15, RPL18, RPL19, RPL22, RPL23, RPL23A, RPL27A, RPL28, RPL29, RPL30, RPL31, RPL32, RPL36, RPL36A, RPL39, RPL39L, RPL5, RPL6, RPL7A, RPL8, RPLP0, RPN1, RPN2, RPP14, RPP25, RPP40, RPS10, RPS12, RPS13, RPS15A, RPS16, RPS18, RPS19, RPS20, RPS21, RPS23, RPS24, RPS26, RPS27, RPS27A, RPS27L, RPS28, RPS3, RPS5, RPS6, RPS6KA1, RPS7, RPS8, RPSA, RPUSD1, RRAD, RRAGA, RRAS, RRAS2, RRBP1, RRM1, RRM2, RRM2B, RRP1B, RRP9, RRS1, RSL1D1, RUNX2, RUVBL1, RUVBL2, RXYLT1, RYBP, RYR2, S100A1, S100A11, S100A13, S100A4, S100A6, S100PBP, SACK1D, SACK1H, SAE1, SALL2, SAMD13, SAMM50, SAP30, SARDH, SART3, SAXO6, SCD, SCG3, SCG5, SCHIP1, SCN1B, SCN3A, SCN9A, SCNN1A, SCO1, SCPEP1, SCRN1, SDC1, SDHA, SDHB, SDHC, SDHD, SEC13, SEC23A, SEC23B, SEC23IP, SEC61A2, SEC61G, SECISBP2, SEL1L3, SELENOP, SELP, SEMA3A, SEMA3E, SEMA4C, SEMA6A, SENP3, SENP6, SEPHS1, SEPHS2, SEPTIN10, SEPTIN3, SEPTIN7, SEPTIN9, SERBP1, SERPINE1, SERPINE2, SERPINF1, SERPING1, SERPINH1, SERTAD1, SESN1, SESN2, SET, SETD9, SETDB1, SF3A1, SF3A3, SF3B3, SF3B4, SF3B5, SFPQ, SFXN1, SFXN5, SGCE, SGK3, SH3BP4, SH3GLB1, SH3RF1, SH3YL1, SHANK3, SHC1, SHCBP1, SHMT1, SHROOM3, SIPA1, SIRT1, SIRT3, SKI, SKIC8, SKP2, SLBP, SLC12A2, SLC16A1, SLC16A14, SLC17A9, SLC25A1, SLC25A10, SLC25A11, SLC25A13, SLC25A15, SLC25A27, SLC25A36, SLC25A4, SLC25A40, SLC25A5, SLC25A6, SLC27A2, SLC29A1, SLC29A2, SLC29A4, SLC2A1, SLC2A3, SLC33A1, SLC35B1, SLC35E4, SLC36A4, SLC38A1, SLC39A10, SLC39A7, SLC39A8, SLC3A2, SLC41A1, SLC44A1, SLC66A3, SLC6A1, SLC6A6, SLC7A5, SLC7A7, SLC8A1, SLC9A7, SLCO3A1, SLITRK4, SMAD1, SMAD7, SMARCA1, SMARCA2, SMARCA5, SMARCC1, SMARCD1, SMC2, SMC3, SMC4, SMIM24, SMN1, SMNDC1, SMO, SMOC1, SMPDL3B, SMS, SMYD3, SNAPC2, SNAPC3, SND1, SNRPA, SNRPA1, SNRPB, SNRPB2, SNRPC, SNRPD1, SNRPD2, SNRPE, SNRPF, SNRPG, SNRPN, SNX10, SNX15, SNX30, SNX4, SNX5, SNX6, SOAT1, SOCS2, SOCS3, SOCS6, SORL1, SOX4, SOX6, SP1, SPAG5, SPAG7, SPARC, SPART, SPATS2, SPC25, SPIN4, SPINK2, SPINT1, SPOCK3, SPON1, SPRED1, SPRED2, SPRY1, SPRY2, SPRY4, SPSB2, SPTBN1, SQLE, SRD5A3, SRGAP2, SRM, SRP68, SRP72, SRP9, SRRM1, SRSF3, SS18, SS18L2, SSB, SSBP1, SSBP2, SSPN, SSR2, SSR3, SSRP1, ST13, ST18, ST3GAL6, ST6GALNAC4, STAC, STAG1, STAG2, STAR, STAT1, STAT4, STBD1, STC2, STIL, STIP1, STK10, STK17B, STK3, STMN1, STMN3, STOML2, STRAP, STX3, STXBP1, SUB1, SUCLA2, SUCLG2, SUDS3, SUGT1, SUMO1, SUPT4H1, SUPV3L1, SURF1, SURF6, SUV39H2, SUZ12, SV2A, SYCE2, SYNCRIP, SYNGR3, SYNPO, SYPL1, SYTL4, TACC3, TAF12, TAF15, TAF1D, TAF6, TAF9B, TAGLN, TAL1, TALDO1, TAMALIN, TANC1, TARBP2, TARDBP, TARS1, TARS2, TBC1D24, TBCA, TBCD, TBCE, TBL1XR1, TBX1, TCAF1, TCEA1, TCEA3, TCEAL4, TCEAL9, TCF12, TCF19, TCF3, TCF4, TCF7L1, TCOF1, TDG, TDP1, TEAD2, TEAD4, TEK, TEKT2, TERF1, TERT, TES, TESK1, TFAM, TFB1M, TFDP1, TFEC, TFPI, TGFBRAP1, TGIF1, TGIF2, TGM2, THAP11, THBS1, THBS4, THOC3, THOC7, THOP1, THSD1, THY1, THYN1, TIAM1, TIE1, TIMCC, TIMM10, TIMM13, TIMM17A, TIMM17B, TIMM23, TIMM44, TIMM8A, TIMM8B, TIMM9, TIMP3, TIPIN, TJP1, TK1, TKT, TLE1, TLE4, TLK1, TM7SF3, TM9SF2, TMBIM1, TMED2, TMED7, TMED9, TMEM107, TMEM14C, TMEM163, TMEM165, TMEM169, TMEM176A, TMEM176B, TMEM183A, TMEM200A, TMEM38B, TMEM44, TMEM68, TMEM97, TMEM98, TMPO, TNC, TNFAIP6, TNFRSF12A, TNFRSF21, TNFRSF8, TNNI3, TNNT1, TNPO1, TNS3, TOB1, TOM1L1, TOMM22, TOMM40, TOMM7, TOP1, TOP2A, TOPBP1, TP53, TP53I3, TP53RK, TPD52, TPD52L1, TPM1, TPM4, TPMT, TPP2, TPST1, TPT1, TPX2, TRAF1, TRAF4, TRAIP, TRAPPC14, TRAPPC4, TRIB3, TRIM24, TRIM28, TRIM32, TRIM44, TRIM47, TRIM59, TRIO, TRIP13, TRIP6, TRMU, TRNT1, TRO, TRPC6, TRUB2, TSC22D1, TSEN2, TSLIG3B, TSN, TSPAN12, TSPAN13, TSPAN4, TSPAN6, TSPYL5, TSR1, TTC27, TTC28, TTC3, TTC9, TTF2, TTK, TTYH3, TUBA4A, TUBB, TUBB2A, TUBB6, TUBG1, TULP3, TUSC1, TWF2, TXNDC12, TXNL4A, TXNRD1, TXNRD3, TYMS, U2AF1, UBA52, UBAP2, UBE2A, UBE2C, UBE2D2, UBE2E2, UBE2G1, UBE2N, UBE2T, UBE2V1, UBE2V2, UBE2W, UBTD2, UCHL1, UCHL5, UCK2, UCP2, UGDH, UGP2, UHRF1, UMODL1, UMPS, UNC13A, UNC13B, UNC5B, UNC5C, UNG, UQCRC1, UQCRC2, UQCRFS1, UQCRH, UQCRQ, USP1, USP10, USP14, USP2, USP24, USP33, USP4, USP44, USP9X, UTP18, UTP20, VAC14, VARS1, VASH2, VASP, VAV3, VBP1, VCAM1, VCAN, VDR, VLDLR, VMA22, VNN1, VPS25, VRK1, VSNL1, VWDE, VWF, WARS1, WASF1, WASL, WBP11, WDHD1, WDR12, WDR17, WDR18, WDR43, WDR46, WDR49, WDR5, WDR55, WDR77, WDR91, WEE1, WFDC2, WRN, WTAP, WWC1, WWOX, WWTR1, XPNPEP1, XPO1, XPO7, XPOT, XRCC5, XRCC6, XRN2, YAP1, YARS2, YEATS4, YES1, YIPF6, YTHDF1, YWHAG, YWHAH, YY1, ZBED3, ZBTB20, ZBTB3, ZBTB4, ZBTB8A, ZC3H14, ZC3HC1, ZCCHC3, ZDHHC18, ZDHHC21, ZDHHC6, ZEB1, ZFP1, ZFP30, ZFP36L1, ZFP90, ZFPM1, ZFTA, ZIK1, ZKSCAN1, ZMAT1, ZMAT3, ZMYM4, ZMYM6, ZMYND11, ZNF117, ZNF165, ZNF195, ZNF217, ZNF22, ZNF232, ZNF281, ZNF302, ZNF354C, ZNF394, ZNF395, ZNF473, ZNF512B, ZNF516, ZNF521, ZNF589, ZNF593, ZNF618, ZNF653, ZNF697, ZNF709, ZNF711, ZNHIT3, ZNRF1, ZNRF2, ZSCAN2, ZW10, ZWINT
Column: 41467_2024_44771_MOESM5_ESM.xlsx-WORKSHEET_2-HGNC_SYMBOL

Genes (1348): AATF, ABCB7, ABCE1, ABI1, ABL1, ABRAXAS2, ACACB, ACADM, ACAT1, ACAT2, ACLY, ACP1, ACTC1, ACTL6A, ACTR2, ACTR3, ACVR2B, ADAM10, ADH5, ADISSP, ADK, ADNP, ADSL, AFG3L2, AGPS, AHCY, AHI1, AHSA1, AIMP1, AIMP2, AK2, AKR1B1, ALDH18A1, ALDH5A1, ALG5, ALG8, ANAPC5, ANKRA2, ANKRD17, ANKRD26, ANKRD49, ANP32A, ANP32B, ANP32E, ANXA3, AP1G2, AP2B1, AP3S2, APEH, APEX1, APRT, ARHGAP11A, ARHGDIB, ARID4A, ARIH2, ARL6IP1, ARMC1, ARPC2, ARPC3, ARPC4, ASF1A, ASH2L, ASNS, ASPM, ATAD2, ATF1, ATF2, ATF4, ATF5, ATF7IP, ATG12, ATIC, ATM, ATP1B3, ATP5F1A, ATP5MJ, ATP5PB, ATP5PF, ATP5PO, ATP6V0A2, ATP6V1C1, ATP6V1H, ATP7B, ATRX, ATXN2L, ATXN3, AURKA, AURKAIP1, AURKB, AZIN1, BAG1, BANF1, BAZ1A, BAZ1B, BCAP29, BCAS2, BCAT1, BCL3, BCL7B, BCLAF1, BCS1L, BET1, BIRC5, BLMH, BLZF1, BMP4, BMS1, BNIP2, BRAP, BRCA1, BRD8, BRIP1, BRIX1, BTF3, BTG1, BUB1, BUB1B, BUB3, BUD31, BZW1, BZW2, C1QBP, C1orf174, C6orf62, CAB39, CACYBP, CALR, CALU, CANX, CAPN2, CAPRIN1, CAPZA1, CAPZA2, CARHSP1, CASP3, CBFA2T3, CBS, CBX3, CBX5, CCDC86, CCNA2, CCNB1, CCNB1IP1, CCNB2, CCNC, CCNE2, CCNF, CCNG1, CCNH, CCNT2, CCP110, CCT2, CCT3, CCT4, CCT6A, CCT7, CCT8, CD19, CD200, CD24, CD2AP, CD37, CD47, CD79A, CD8A, CDC123, CDC20, CDC23, CDC25A, CDC25B, CDC25C, CDC27, CDC34, CDC40, CDC6, CDC7, CDCA3, CDCA8, CDH2, CDH4, CDH8, CDK1, CDK2, CDK2AP1, CDK4, CDK6, CDK7, CDK8, CDKN1B, CDKN3, CDR2, CDT1, CEBPG, CEBPZ, CENPC, CENPE, CENPF, CENPI, CENPN, CENPO, CENPU, CEP55, CEP57, CFLAR, CGRRF1, CHAF1A, CHCHD3, CHD1, CHEK1, CHORDC1, CHUK, CIAPIN1, CIITA, CKAP2, CKAP5, CKLF, CLINT1, CLNS1A, CLPP, CLPX, CMAS, CNBP, CNIH1, CNN2, CNOT3, CNOT8, CNOT9, CNTRL, COA1, COPB1, COPS2, COPS3, COPS5, COPZ1, COQ3, CORO1A, COX11, COX5A, COX5B, COX6B1, COX6C, COX7A2, COX7A2L, COX7B, COX7C, CPSF6, CPT1A, CREBZF, CREG1, CRLF3, CRNKL1, CRY1, CS, CSE1L, CSNK2A1, CSTF2, CTR9, CTSC, CTTN, CUL1, CUL2, CUL5, CYC1, DAP3, DAZAP1, DBF4, DBI, DCAF7, DCK, DCLRE1C, DDOST, DDX10, DDX11, DDX18, DDX19B, DDX21, DDX27, DDX39A, DDX46, DDX49, DDX52, DEK, DENR, DGUOK, DHCR7, DHFR, DHX15, DHX29, DHX9, DIAPH3, DIMT1, DKC1, DLAT, DLD, DLG3, DLGAP5, DNA2, DNAJA1, DNAJA2, DNAJB6, DNAJC2, DNAJC7, DNAJC9, DNM1L, DNMT1, DNTTIP2, DONSON, DPH2, DPH5, DPM1, DR1, DRG1, DSCC1, DTL, DTYMK, DUT, DZIP3, E2F1, E2F3, E2F4, E2F8, EAF2, EBAG9, EBNA1BP2, ECD, EEF1A1, EEF1B2, EEF1D, EEF1E1, EEF1G, EEF2, EIF1AX, EIF1B, EIF2B1, EIF2S1, EIF2S2, EIF3A, EIF3B, EIF3D, EIF3E, EIF3F, EIF3H, EIF3J, EIF3K, EIF3L, EIF3M, EIF4A1, EIF4A3, EIF4B, EIF4E, EIF4EBP1, EIF4G2, EIF4H, EIF5, EIF5B, EIF6, ELAC2, ELF1, ELOC, ELOVL5, ELOVL6, ELP5, EMC8, ENOPH1, ENSA, ESPL1, ETF1, ETHE1, ETV5, EWSR1, EXOSC2, EXOSC4, EXOSC5, EXOSC7, EXOSC8, EZH2, FABP5, FADS1, FAF1, FAM111A, FAM117A, FANCC, FANCG, FANCI, FANCL, FARSA, FAS, FASN, FAU, FBL, FBXO5, FDFT1, FEN1, FGF2, FH, FKBP10, FKBP3, FKBP4, FN3KRP, FNBP4, FNTB, FRG1, FTSJ1, FUBP1, FUS, FXN, FYN, FZD5, G3BP1, G3BP2, GABPB1, GART, GATAD2A, GBE1, GCAT, GCSH, GDI2, GFPT1, GGCT, GGH, GINS3, GLIPR1, GLMN, GLO1, GMNN, GMPS, GNAI3, GNL2, GNL3, GNPAT, GOSR1, GOT2, GPD2, GPI, GPN1, GPSM2, GRSF1, GRTP1, GRWD1, GSPT1, GSPT2, GSR, GSS, GTF2F2, GTF2H1, GTF3A, GTPBP1, GTPBP4, HADHB, HAT1, HAUS7, HBS1L, HCCS, HDAC1, HDAC2, HDDC2, HDGF, HEXA, HIF1A, HK1, HLTF, HMBS, HMGA1, HMGB1, HMGB2, HMGB3, HMGCR, HMGCS1, HMGN2, HMGXB4, HMMR, HNRNPA0, HNRNPA1, HNRNPA2B1, HNRNPA3, HNRNPAB, HNRNPC, HNRNPD, HNRNPDL, HNRNPF, HNRNPH1, HNRNPH3, HNRNPK, HNRNPM, HNRNPR, HNRNPU, HPRT1, HRK, HS2ST1, HSBP1, HSD17B12, HSD17B4, HSP90AA1, HSPA14, HSPA4, HSPA8, HSPA9, HSPD1, HSPE1, HTRA2, HUS1, ICMT, IDH1, IDH3B, IDI1, IFI16, IFRD1, IFRD2, IFT20, IFT25, IGBP1, IL2RG, ILF2, ILF3, IMMT, IMPDH2, ING3, INTS7, INTS8, INTS9, IPO5, IQCB1, IRAK1, IRF2, IRF5, ITGA4, ITGB3BP, IVNS1ABP, JARID2, JCHAIN, JPT1, JRK, JUND, KAT7, KATNA1, KATNB1, KCTD9, KEAP1, KHDRBS1, KHSRP, KIF11, KIF14, KIF15, KIF18A, KIF20A, KIF20B, KIF21B, KIF22, KIF23, KIF2A, KIF2C, KIF4A, KIF5B, KIN, KLF12, KLHDC4, KNTC1, KPNA1, KPNA2, KPNB1, KRAS, KRR1, KYAT3, KYNU, LARP4, LARP7, LARS2, LAS1L, LBR, LDHA, LDHB, LIG3, LIMA1, LIN7A, LMNB2, LONP1, LPIN1, LRP8, LRPPRC, LRRC59, LSM14A, LTA4H, LUC7L3, LYPLA1, LYRM4, M6PR, MAD2L1, MAGOH, MAGOHB, MAK16, MAP4K1, MAP4K4, MAPK8, MAPRE1, MAT2A, MAX, MBD4, MBNL1, MCM3, MCM4, MCM5, MCM6, MCM7, MCTS1, MDFIC, MDH1, MDH2, MDM2, ME2, MED1, MED6, MEIS1, METAP2, METTL5, METTL9, MFN1, MFNG, MFSD1, MGAT2, MKI67, MLH1, MNAT1, MNS1, MOB1A, MPHOSPH10, MPHOSPH6, MPHOSPH9, MRPL11, MRPL12, MRPL13, MRPL19, MRPL2, MRPL20, MRPL22, MRPL23, MRPL3, MRPL33, MRPL39, MRPL4, MRPL40, MRPL58, MRPL9, MRPS10, MRPS12, MRPS14, MRPS15, MRPS18B, MRPS2, MRPS22, MRPS27, MRPS28, MRPS31, MRPS34, MRPS35, MRPS7, MRTO4, MSH3, MSH6, MTA2, MTCH2, MTDH, MTF2, MTHFD1, MTHFD2, MTREX, MTX2, MYBL1, MYO10, NAA15, NACA, NANS, NAP1L1, NAP1L4, NASP, NBN, NCAPD3, NCAPG, NCAPG2, NCAPH, NCAPH2, NCBP2, NCK1, NDC80, NDUFA13, NDUFA2, NDUFA9, NDUFAB1, NDUFAF1, NDUFB1, NDUFB3, NDUFB6, NDUFB7, NDUFB8, NDUFC1, NDUFS1, NDUFS4, NDUFS6, NDUFS8, NEK2, NEK3, NET1, NF2, NFATC2IP, NFX1, NFYB, NHP2, NIP7, NIPBL, NMD3, NME2, NME4, NMT1, NMT2, NOAZFP, NOC3L, NOL11, NOLC1, NOP10, NOP14, NOP16, NOP2, NOP56, NPM1, NPM3, NQO2, NR2C1, NR3C1, NSA2, NSDHL, NUCLEOLIN, NUDC, NUDT1, NUDT21, NUFIP1, NUMA1, NUP155, NUP188, NUP205, NUP54, NUP62, NUP88, NUP93, NUSAP1, OARD1, ODC1, OIP5, OPA1, ORAI2, ORC5, ORC6, OTUB1, P4HA1, P4HB, PABPC4, PABPN1, PAFAH1B1, PAFAH1B3, PAICS, PAN2, PAPSS2, PARP1, PASK, PAXIP1, PBK, PBRM1, PBX1, PBX3, PCF11, PCMT1, PCNT, PDAP1, PDCD10, PDE1C, PDHA1, PDHB, PDIA6, PDK1, PDS5B, PEX3, PFAS, PFDN2, PFDN4, PFKL, PGP, PHB1, PHF20, PHLDA3, PIBF1, PIGK, PIN1, PIN4, PKNOX1, PLA2G6, PLAGL1, PLCG1, PLK4, PMAIP1, PMF1, PMPCA, PMPCB, PMS1, PNN, PNRC2, POLA1, POLD1, POLD2, POLDIP2, POLE2, POLG2, POLR2E, POLR2F, POLR2G, POLR2H, POLR2I, POLR2J, POLR2K, POLR3C, POLR3E, POLR3G, POLR3K, POP7, POU6F1, PPA1, PPA2, PPAT, PPIA, PPID, PPIE, PPIG, PPIH, PPM1A, PPM1D, PPM1G, PPP1CC, PPP1R14B, PPP1R2, PPP1R8, PPP2CB, PPP2R1A, PPP2R5C, PPP2R5E, PPP3R1, PPP6C, PPRC1, PQBP1, PRC1, PRDX2, PRDX3, PRDX4, PRIM1, PRKDC, PRKRA, PRMT1, PRMT2, PRMT3, PRMT5, PRP4K, PRPF3, PRPF40A, PRPSAP2, PRRC2C, PSIP1, PSMA2, PSMA3, PSMA4, PSMA7, PSMB1, PSMB6, PSMC1, PSMC2, PSMC3IP, PSMC5, PSMC6, PSMD1, PSMD11, PSMD12, PSMD13, PSMD14, PSMD2, PSMD3, PSMD6, PSMD7, PSMD9, PSME4, PSMG1, PSRC1, PTBP1, PTBP2, PTBP3, PTCD3, PTDSS1, PTEN, PTGES3, PTMA, PTMS, PTP4A2, PTPN2, PTPN7, PUM1, PUM3, PUS1, PUS7, PWP1, PYCR1, RAB28, RAB38, RAB5A, RAB8A, RABGAP1L, RABGGTB, RAC2, RACGAP1, RACK1, RAD21, RAD23A, RAD23B, RAD51AP1, RAD51C, RAD54B, RALA, RAN, RANBP1, RANBP9, RANGAP1, RAP1B, RB1, RB1CC1, RBBP4, RBBP6, RBBP7, RBM10, RBM14, RBM3, RBM39, RBM42, RBM8A, RBMX, RBPJ, RBPMS, RCBTB1, RCC1, RCN1, RCN2, RCOR1, RDX, RECQL, RECQL4, REPIN1, REST, REXO2, RFC2, RFC3, RFC4, RFC5, RFWD3, RGS6, RIF1, RNASEH1, RNASEH2B, RNF114, RNF126, RNF138, RNF6, RNF7, RNF8, RNGTT, RNMT, RPA2, RPA3, RPIA, RPL10A, RPL11, RPL13, RPL13A, RPL14, RPL15, RPL17, RPL19, RPL22, RPL23, RPL24, RPL27, RPL27A, RPL29, RPL30, RPL31, RPL32, RPL34, RPL35, RPL36, RPL36A, RPL36AL, RPL4, RPL5, RPL6, RPL7, RPL7A, RPLP2, RPN1, RPS10, RPS12, RPS16, RPS17, RPS2, RPS21, RPS24, RPS25, RPS27, RPS27A, RPS27L, RPS28, RPS3, RPS3A, RPS5, RPS6, RPS6KA5, RPS7, RPS8, RPSA, RRAGA, RRM1, RRP7A, RRS1, RSBN1, RSL1D1, RTCA, RUNX1, RUVBL1, RUVBL2, RYBP, SAC3D1, SAE1, SAFB, SAR1A, SART3, SAXO6, SCFD1, SDHA, SDHB, SDHD, SEC13, SEC23B, SEC61G, SECISBP2, SELENOF, SEM1, SEMA6A, SERBP1, SET, SF1, SF3A1, SF3A3, SF3B1, SF3B3, SF3B4, SF3B5, SFPQ, SFXN1, SH2D1A, SHCBP1, SHMT2, SIVA1, SLC16A1, SLC25A11, SLC25A13, SLC25A15, SLC25A3, SLC25A36, SLC25A46, SLC25A5, SLC25A6, SLC29A1, SLC2A1, SLC2A3, SLC35B1, SLC39A7, SLC39A8, SLC7A1, SLC7A5, SMAD2, SMARCA4, SMARCA5, SMARCC1, SMARCD1, SMC2, SMC3, SMC4, SMC6, SMCHD1, SMNDC1, SMS, SNAPC1, SNAPC3, SNAPC5, SNRNP40, SNRPA1, SNRPB, SNRPB2, SNRPC, SNRPD1, SNRPE, SNRPF, SNW1, SNX4, SNX6, SORL1, SPAG5, SPAG9, SPC25, SPDL1, SPINT1, SPRED2, SPRY2, SPTB, SREK1, SREK1IP1, SRM, SRP19, SRP72, SRP9, SRPK1, SRRM1, SRSF1, SRSF10, SRSF11, SRSF2, SRSF3, SRSF7, SRSF8, SRSF9, SS18, SSB, SSBP1, SSBP2, SSR1, SSR2, ST13, STAG2, STIL, STIP1, STK24, STMN1, STOML2, STRAP, STRN, STX3, SUB1, SUCLA2, SUCLG2, SUMO1, SUMO2, SUPT16H, SUPT4H1, SURF1, SUZ12, SWAP70, SYK, SYNCRIP, TAF2, TALDO1, TARBP1, TARBP2, TARDBP, TBCA, TBL3, TBX6, TCEA1, TCERG1, TCF3, TCP1, TCTN2, TDG, TDP1, TERF1, TEX30, TFAM, TFDP2, TGDS, TGFB1, THOC1, THOC2, THOC7, THOP1, THYN1, TIAL1, TIAM1, TIMCC, TIMELESS, TIMM10, TIMM13, TIMM17A, TIMM44, TIMM8A, TIMM9, TIPIN, TJP1, TK1, TKT, TLE4, TLK1, TLK2, TM9SF2, TMED2, TMED5, TMED9, TMEFF1, TMEM123, TMEM165, TMEM183A, TMEM243, TMEM97, TMPO, TMX1, TNFAIP8, TNPO1, TNPO2, TOMM7, TOP2A, TOP2B, TOP3A, TOPBP1, TP53, TPP2, TPR, TPX2, TRA2B, TRAF4, TRAIP, TRAPPC4, TRIAP1, TRIM24, TRIM27, TRIM28, TRIP13, TSFM, TSN, TSNAX, TSR1, TTC27, TTF2, TTI1, TTK, TUBA4A, TUBD1, TUBG1, TUFM, TWF2, TXNL1, TXNL4A, TYMS, U2AF2, UBA2, UBAP2, UBE2A, UBE2D2, UBE2D3, UBE2E1, UBE2G1, UBE2I, UBE2J1, UBE2K, UBE2L3, UBE2N, UBE2S, UBE2V1, UBE2V2, UBE2W, UBR5, UBR7, UCHL3, UCHL5, UFD1, UGP2, UNC5B, UNG, UPF1, UPF2, UQCRC1, UQCRC2, UQCRFS1, UQCRH, UQCRQ, USP1, USP10, USP14, USP33, USP34, USP39, USP4, USP9X, UTP18, UTP3, VAMP1, VAMP7, VBP1, VCAN, VDAC1, VDAC3, VRK1, WAPL, WASL, WBP11, WDHD1, WDR12, WDR43, WDR55, WDR77, WRN, WTAP, XPC, XPO1, XRCC3, XRCC5, XRCC6, YAF2, YBX1, YEATS4, YIPF4, YIPF6, YME1L1, YTHDC1, YWHAB, YWHAE, YWHAQ, ZBTB35, ZC3H14, ZC3H15, ZDHHC6, ZEB1, ZFP36L1, ZMAT3, ZMPSTE24, ZMYM1, ZNF107, ZNF134, ZNF146, ZNF184, ZNF195, ZNF207, ZNF217, ZNF24, ZNF281, ZNF337, ZNF516, ZNF589, ZNF593, ZPR1, ZW10
Column: 41467_2024_44771_MOESM6_ESM.xlsx-WORKSHEET_1-HGNC_SYMBOL

Paper: PMC10800356 (part 1 of 4)
